Source: Rummagene, which extracts columns of genes from supplementary tables. Genes are given as human symbols even where the study used another organism, and not in the table's order.

Genes (21): ASCC1, NDUFA10, MGAT4B, PRC1, SEC13, DPH5, PRMT5, PFKP, WASHC3, PSME2, HNRNPAB, MRPL52, IGFBP2, CCDC12, PSMB4, NDUFV1, CAPN1, PLAUR, NAE1, REV3L, CYBC1
Column: 6918797.f1.xlsx-PROMOTERS-gene

Genes (21): COPE, UQCRC2, LMO7, ERGIC3, THBS2, ERH, EIF3K, CRIP2, PEX10, AK2, PLEKHJ1, EIF4G1, NONO, FBLN1, PAIP2, LDHA, TPM1, EIF3L, EMP3, AP2M1, POLR2F
Column: 6918797.f1.xlsx-SPLICING-gene

Genes (192): PEG10, MYLIP, ARHGDIB, MT1E, GSC, CYS1, TACSTD2, H2BC12, COL8A2, KRR1, H4C3, PLXDC2, PARD3B, KPNA2, ZWINT, H2AC4, MAF, HNMT, NUSAP1, NATD1, CDCP1, SRGN, CIMIP2A, SYNPO, FNDC1, CFD, FIBIN, CENPN, TPX2, PGRMC2, GAS2L3, E2F7, H2BC3, SPDL1, H2BC11, H3C10, CCDC85B, ASPM, ORC4, GINS1, TENT5C, SLC39A8, TXNIP, H3C8, ZNF704, SDC1, ADH1B, BMAL2, TENT5B, H3C13, ECT2, ITIH5, IFI6, FAM43A, MFRP, SACK1D, HBEGF, NEMP1, H2AC8, TMEM158, IL7R, NFASC, CDCA8, CKS2, CCL2, TPM3, MKX, SCARA3, H2AC7, BRCA2, H3C4, H2BC14, HELLS, ADM, TNFAIP2, TOP2A, OLFML2A, AFF3, FMOD, H3C11, ARHGAP11A, H2BC13, H3C2, NPTX1, H2AC11, H3C7, SYNGR2, H2AC12, ARHGAP20, BRIP1, IQGAP3, PITPNM3, AURKA, ZNF367, H3C1, H4C13, NETO2, H2BC17, SEMA7A, CTHRC1, INHBB, BRI3BP, RRM2, TSPAN13, NES, SKA1, GFRA1, H1-1, ATOH8, SUSD5, FBLN7, KNSTRN, TMTC1, CIT, LPXN, H4C4, RNF150, KNL1, H1-5, MPEG1, LIMCH1, CPE, CDK15, NCEH1, BIRC5, DHFR, SYT14, KIFC1, ARRDC4, ATP8B4, MCM5, TNFRSF19, VCAM1, PODXL, SERPING1, ADAMTS5, GRIP2, PLSCR4, SLC40A1, CD24, STMN1, NEGR1, UBASH3B, POU5F1, UNC5B, H1-3, SERPINB7, DKK2, STMN2, PAICS, H2AC13, GEN1, H3C3, KCND3, DAPK1, UHRF1, CDCA2, H2BC9, SMS, CKAP2, KIF11, CEP55, CDC6, RHOBTB1, CDK1, TACC3, SBSN, CENPF, ADRA2A, H2AX, GAS1, LYNX1, FGF5, SMC2, SSX2IP, SH2D5, DEPDC1, MKI67, SLC1A2, AURKB, COL15A1, FAM111B, MCM4, TCF7L2, SH2B3, XRCC2, APCDD1L, NT5DC3, FRMD3, CDC20, CENPI, ITGB8
Column: 6918797.f1.xlsx-ISOFORMS-gene

Paper: PMC5904768 (part 3 of 3)
